Paper: PMC11482606
Gene lists read by software from the paper's tables and supplementary files (Rummagene). Names were converted to human gene symbols, whatever the organism studied; row order is not kept.

Column: animals-14-02832.nxml-Table_3-Gene_Name
Genes (11): HP, CNKSR2, CDCA7, PEG10, LTBP4, TGFBR3, SLC9B2, RIMS3, SLC29A4, STX1A, ADGRL1
